Paper: PMC11471619 (part 1 of 5)
Gene lists read by software from the paper's tables and supplementary files (Rummagene). Names were converted to human gene symbols, whatever the organism studied; row order is not kept.

Column: 41587_2023_2030_MOESM1_ESM.pdf-13-Gene_Names
Genes (16): CANX, CD81, CPD, CYB5B, GPX8, IGF2R, LMAN2, NCAM1, PTRH2, SCAMP1, SCAMP3, SCARB1, SLC3A2, STX7, TFRC, VAMP7

Column: 41587_2023_2030_MOESM1_ESM.pdf-14-MLEC
Genes (17): DNAJC5, GLG1, LSR, MTDH, NCSTN, PTGFRN, SLC1A5, SLC30A1, SLC35B2, SLC38A2, SORT1, TMX1, TMX2, TMX3, TMX4, TSPAN14, VAMP3

Column: 41587_2023_2030_MOESM3_ESM.xlsx-Supp_Data_1__D20_OHB_summary-Comments
Genes (314): ABCC4, ABHD17A, ABHD17B, ADAM10, ADGRG6, ADPGK, AGTRAP, AIG1, ALG1, ALG3, ALG5, ALG6, AMFR, AP1AR, ARL6IP6, ARPC3, ATG9A, ATL3, ATP1B1, ATP2A2, ATP5MK, ATP6V0A1, AUP1, B4GALT1, B4GALT7, B4GAT1, BANF1, BCAP31, BMERB1, BRIX1, C18orf32, CAV1, CAV2, CCN1, CD151, CD47, CD59, CD63, CD74, CDKAL1, CEPT1, CERS2, CERS6, CKAP4, CLCC1, CLDN4, CLPTM1L, CMTM6, CNNM3, COMT, COXFA4, CTDNEP1, CXADR, CYB5B, DAD1, DAGLB, DDOST, DEK, DERL1, DHCR24, DHCR7, DHRS7B, DIPK1B, DNAJC1, DNAJC25, ECE1, EI24, ELOVL1, ELOVL5, EMC4, ENDOD1, ERGIC1, ERGIC2, ERGIC3, ERMP1, ERP44, ESYT2, F11R, F2RL1, FDFT1, FHL2, FITM2, FLOT2, FLVCR1, GALNT1, GHITM, GNG12, GOLGA7, GPAA1, GPM6B, GPR180, GPX8, HACD3, HLA-C, HM13, HMGB2, HMGB3, HMOX2, HSD17B11, HSDL1, ICAM1, ICAM5, IFIT3, IKBIP, ITGB5, KDELR1, KIDINS220, KRR1, LAMP2, LAMTOR1, LGALS1, LMAN2, LPCAT3, LRRC59, LSR, LUC7L, M6PR, MAGT1, MBOAT7, MICAL2, MICB, MLEC, MPDU1, MREG, MSMO1, MTDH, MYADM, NCEH1, NDUFB4, NEMP1, NSDHL, NT5C3A, NUP210, OSBP, PBXIP1, PDE3B, PDLIM5, PEBP1, PI4K2A, PI4K2B, PIGM, PIP4P1, PIP4P2, PLP2, PLSCR1, POLDIP3, POM121, PRAF2, PRPF38B, PSEN1, PSMA3, PTDSS1, PTGR2, PTK7, PTPN1, PTRH2, PVR, RAB18, RAB35, RAB7A, RAN, RDH11, REEP5, RER1, RFT1, RHBDD1, RHBDD2, RHBDD3, RHOB, RMDN3, RNASEH2A, RPF2, RPL12, RPL14, RPL22, RPL27A, RPL3, RPL30, RPL34, RPL37A, RPL7L1, RPL8, RPS15A, RPS20, RPS9, RRAS, RRAS2, RUSF1, S100A6, SCAMP1, SCAMP2, SCAMP3, SCAMP4, SCARB1, SEC22B, SEC61A1, SEC62, SERINC1, SERINC3, SFT2D2, SFT2D3, SGPP1, SLC16A1, SLC16A3, SLC19A1, SLC1A5, SLC25A3, SLC25A5, SLC27A2, SLC29A1, SLC2A1, SLC30A1, SLC35B2, SLC35E1, SLC38A1, SLC38A2, SLC39A1, SLC3A2, SLC44A1, SLC44A2, SLC4A7, SLC5A6, SLC6A15, SLC6A8, SLC75A1, SLC7A1, SLC7A2, SLC7A5, SLCO4A1, SLMAP, SMIM11, SNRPD2, SPCS1, SPCS2, SPDL1, SPINT2, SPPL2B, SPRY4, SQLE, SRD5A3, SRSF3, STEAP3, STIM1, STT3A, STT3B, STX10, STX12, STX7, STX8, SUN1, SURF4, SYNGR2, TAP1, TAP2, TAPBP, TAPT1, TECR, TFAM, THEM6, TLCD1, TM2D2, TM9SF2, TM9SF4, TMCO1, TMED1, TMED10, TMEM106B, TMEM161A, TMEM167A, TMEM18, TMEM184C, TMEM192, TMEM201, TMEM214, TMEM222, TMEM230, TMEM33, TMEM41B, TMEM43, TMEM63A, TMEM97, TMPO, TMT1B, TMTC3, TMX1, TMX2, TOMM20, TOMM34, TSPAN13, TSPAN14, TSPAN15, TSPAN6, TSPAN9, TSPO, TYMS, UBAC2, UQCR10, UST, VAMP4, VAMP5, VAMP7, VDAC2, VEZT, VKORC1, VKORC1L1, VMA21, VMP1, WFS1, XXYLT1, YIPF5, ZDHHC13, ZDHHC17, ZDHHC20, ZMPSTE24

Column: 41587_2023_2030_MOESM3_ESM.xlsx-Supp_Data_1__D20_OHB_summary-Unnamed_14; 41587_2023_2030_MOESM3_ESM.xlsx-Supp_Data_1__D20_OHB_summary-Unnamed_63
Genes (1818): AAAS, AARS1, AARS2, AASDHPPT, AATF, ABCC1, ABCC4, ABCD1, ABCD3, ABCE1, ABCF1, ABCF2, ABCF3, ABHD16A, ABHD17A, ABHD17B, ACAA1, ACAA2, ACACA, ACAD11, ACAD9, ACADM, ACAT1, ACAT2, ACBD3, ACIN1, ACLY, ACO1, ACO2, ACOT7, ACOT8, ACOX1, ACSL1, ACSL3, ACSL4, ACTG1, ACTL6A, ACTN1, ACTN4, ACTR1A, ACTR2, ACTR3, ADAM10, ADAR, ADD1, ADH5, ADK, ADNP, ADPGK, ADRM1, ADSL, ADSS2, AFDN, AFG3L2, AGK, AGL, AGPAT1, AGPAT2, AGPAT4, AGPS, AGTPBP1, AGTRAP, AHCTF1, AHCY, AHNAK, AHSA1, AIFM1, AIG1, AIMP1, AIMP2, AK2, AKAP1, AKR1A1, AKR1B1, AKR7A2, ALDH18A1, ALDH1B1, ALDH1L2, ALDH2, ALDH3A2, ALDH7A1, ALDH9A1, ALDOA, ALDOC, ALG1, ALG3, ALG5, ALG6, AMFR, AMOT, AMPD2, ANAPC1, ANAPC7, ANKFY1, ANKHD1, ANKRD17, ANP32A, ANP32B, ANP32E, ANXA11, ANXA5, ANXA6, ANXA7, AP1AR, AP1B1, AP1G1, AP1M1, AP2A1, AP2A2, AP2B1, AP2S1, AP3B1, AP3D1, APEH, APEX1, API5, APRT, AQR, ARCN1, ARHGEF2, ARID1A, ARID2, ARL6IP6, ARPC1A, ARPC3, ASCC3, ASNS, ATAD3A, ATAD3B, ATG9A, ATIC, ATL2, ATL3, ATP13A1, ATP1A1, ATP2A2, ATP5F1A, ATP5F1B, ATP5F1C, ATP5MK, ATP5PD, ATP5PO, ATP6AP1, ATP6V0A1, ATP6V0A2, ATP6V1A, ATP6V1B2, ATP6V1H, ATRX, ATXN10, ATXN2, ATXN2L, AUP1, B4GALT1, B4GALT7, B4GAT1, BANF1, BAZ1A, BAZ1B, BCAP29, BCAP31, BCLAF1, BCR, BIRC6, BLM, BLMH, BLVRA, BMS1, BOP1, BPIFA1, BPNT1, BPTF, BRAT1, BRD1, BRD2, BRD4, BRIX1, BROX, BTAF1, BUB3, BYSL, BZW1, BZW2, C1QBP, CA2, CACYBP, CAD, CALD1, CALML5, CALR, CAMK2D, CAND1, CANX, CAP1, CAPN1, CAPN2, CAPRIN1, CAPZA1, CAPZA2, CAPZB, CARM1, CARS1, CAT, CBR1, CBS, CBX3, CCAR1, CCAR2, CCDC47, CCT2, CCT3, CCT4, CCT5, CCT6A, CCT7, CCT8, CD151, CD63, CD81, CDC123, CDC27, CDC37, CDC5L, CDC73, CDIPT, CDK4, CDK5, CDKAL1, CEBPZ, CELF1, CEP170, CEPT1, CERS2, CERS6, CFAP20, CFL1, CHAF1A, CHAF1B, CHD1, CHD4, CHD8, CHERP, CHORDC1, CIP2A, CKAP4, CKAP5, CKB, CLASP1, CLASP2, CLCC1, CLCN7, CLIC1, CLPB, CLPTM1, CLPTM1L, CLTC, CLUH, CMBL, CMTM6, CMTR1, CNBP, CNDP2, CNN3, CNNM3, CNOT1, CNOT12, CNOT9, COASY, COIL, COMT, COPA, COPB1, COPB2, COPG1, COPG2, COPS2, COPS3, COPS4, COPS5, CORO1B, CORO1C, COX5A, COXFA4, CPD, CPNE3, CPOX, CPSF1, CPSF2, CPSF3, CPSF6, CPSF7, CPT1A, CPT2, CRABP2, CREBBP, CROT, CRYZ, CS, CSDE1, CSE1L, CSK, CSTF2, CSTF3, CTBP2, CTDNEP1, CTH, CTNNA1, CTNNB1, CTNNBL1, CTNND1, CTPS1, CTR9, CTSD, CTTN, CUL1, CUL2, CUL3, CUL4B, CUL5, CWF19L1, CXADR, CYB5B, CYB5D2, CYB5R3, CYCS, CYFIP1, CYP51A1, CYRIB, CYSTM1, DAD1, DAGLB, DAP3, DARS1, DARS2, DAZAP1, DBN1, DBNL, DCAF1, DCD, DCXR, DDB1, DDI2, DDOST, DDX1, DDX10, DDX17, DDX18, DDX20, DDX21, DDX23, DDX24, DDX27, DDX39A, DDX39B, DDX41, DDX42, DDX46, DDX47, DDX49, DDX5, DDX50, DDX51, DDX52, DDX54, DDX56, DDX6, DEK, DENR, DERL1, DFFA, DHCR24, DHCR7, DHRS7B, DHX15, DHX16, DHX29, DHX30, DHX36, DHX37, DHX38, DHX40, DHX57, DHX8, DHX9, DIAPH1, DICER1, DIDO1, DIMT1, DIPK1B, DIS3, DKC1, DLAT, DLD, DLGAP5, DLST, DNAAF5, DNAJA1, DNAJA2, DNAJC1, DNAJC13, DNAJC2, DNAJC25, DNAJC5, DNAJC7, DNM1L, DNM2, DNMT1, DNTTIP2, DOCK11, DOCK7, DPH5, DPP3, DPYSL2, DPYSL3, DRG1, DRG2, DSG2, DSP, DSTN, DTYMK, DUS3L, DUSP3, DUT, DYNC1H1, DYNC1I2, DYNC1LI1, DYNC2H1, EARS2, ECH1, ECHS1, ECI2, EDC3, EDC4, EEA1, EED, EEF1B2, EEF1D, EEF1G, EEF2, EFTUD2, EHD4, EI24, EIF2A, EIF2AK2, EIF2B1, EIF2B3, EIF2B4, EIF2B5, EIF2S1, EIF2S2, EIF3A, EIF3B, EIF3D, EIF3E, EIF3F, EIF3G, EIF3H, EIF3I, EIF3L, EIF3M, EIF4A1, EIF4A3, EIF4B, EIF4E, EIF4G1, EIF4G2, EIF4G3, EIF5, EIF5B, EIF6, ELAC2, ELAVL1, ELOC, ELP1, ELP2, EMC1, EMC4, EMC6, EMD, EMG1, EML4, ENAH, ENDOD1, ENO1, EP300, EPB41, EPB41L2, EPB41L3, EPHX1, EPHX4, EPRS1, EPS15, ERC1, ERG28, ERGIC1, ERGIC2, ERGIC3, ERH, ERMP1, ERO1A, ERP29, ERP44, ESD, ESF1, ESYT1, ESYT2, ETF1, ETFA, ETFB, EWSR1, EXOC4, EXOSC10, EXOSC2, EXOSC6, EXOSC7, EZR, FABP5, FAF1, FAF2, FAM120A, FAM162A, FANCD2, FANCI, FAR1, FARSA, FARSB, FASN, FASTKD2, FASTKD4, FBL, FDFT1, FDPS, FEN1, FERMT2, FH, FHL1, FIP1L1, FKBP10, FKBP4, FKBP5, FKBP8, FLII, FLNA, FLNB, FLNC, FLOT1, FLOT2, FLVCR1, FMR1, FSCN1, FTO, FTSJ3, FUBP1, FUBP3, FUS, FXR1, G3BP1, G6PD, GALK1, GALNT1, GANAB, GAPDH, GAPVD1, GART, GATAD2A, GATD3, GBF1, GCC2, GCN1, GDI1, GDI2, GEMIN4, GEMIN5, GET1, GFM1, GFPT1, GGH, GHITM, GIGYF2, GLDC, GLG1, GLMN, GLO1, GLOD4, GLRX3, GLUL, GMFB, GMPPB, GMPS, GNA13, GNAI3, GNAS, GNL3, GNPAT, GNPDA1, GOLGA3, GOLGA7, GOLIM4, GOLT1B, GOT1, GOT2, GPAA1, GPATCH4, GPHN, GPI, GPM6B, GPR180, GPS1, GPX8, GRHPR, GRSF1, GRWD1, GSR, GSTM3, GSTO1, GSTP1, GTF2I, GTF3C1, GTF3C3, GTF3C4, GTPBP1, GTPBP4, GYS1, H1-0, H3-7, H4C1, HACD3, HADH, HADHA, HADHB, HARS1, HAT1, HBS1L, HCFC1, HDAC2, HDGF, HDGFL2, HDLBP, HEATR1, HEATR3, HECTD1, HELLS, HIBCH, HINT1, HK1, HK2, HLTF, HM13, HMGB2, HMGB3, HMGCS1, HMOX2, HNRNPA0, HNRNPA2B1, HNRNPA3, HNRNPAB, HNRNPC, HNRNPD, HNRNPDL, HNRNPF, HNRNPH1, HNRNPH2, HNRNPH3, HNRNPK, HNRNPL, HNRNPM, HNRNPR, HNRNPU, HNRNPUL1, HOOK3, HP1BP3, HPRT1, HSD17B10, HSD17B11, HSD17B12, HSD17B4, HSDL1, HSDL2, HSP90AA1, HSP90AB1, HSP90B1, HSPA4, HSPA4L, HSPA5, HSPA8, HSPA9, HSPBP1, HSPD1, HSPE1, HSPH1, HTATSF1, HTT, HUWE1, HYOU1, IARS1, IARS2, ICAM5, IDE, IDH1, IDH3A, IDH3B, IFT27, IGF2BP1, IGF2BP2, IGF2BP3, IGF2R, IK, IKBIP, ILF2, ILF3, IMMT, IMPA1, IMPDH1, IMPDH2, INPPL1, INTS1, IPO4, IPO5, IPO7, IPO8, IPO9, IQGAP1, IQGAP2, IRS4, ISOC1, ISYNA1, IWS1, JAGN1, JAM3, JUP, KARS1, KAT7, KCTD12, KDELR1, KDM1A, KDM2A, KDM3B, KHSRP, KIAA2013, KIDINS220, KIF11, KIF23, KIF2A, KIF2C, KIF5B, KLC1, KPNA1, KPNA2, KPNA3, KPNB1, KRI1, KRR1, KTN1, LAMC1, LAMP2, LAMTOR1, LANCL1, LAP3, LARP1, LARP4, LARP4B, LARP7, LARS1, LARS2, LAS1L, LBR, LCP1, LDHA, LDHB, LETM1, LIG3, LMAN2, LMF2, LMNA, LMNB1, LMNB2, LONP1, LPCAT2, LPCAT3, LRBA, LRPPRC, LRRC40, LRRC47, LRRC59, LSG1, LSM2, LSM6, LSR, LSS, LTA4H, LTN1, LUC7L, LUC7L2, LUC7L3, M6PR, MACF1, MACROH2A1, MACROH2A2, MAD1L1, MAGT1, MAN2A2, MAP1B, MAP2K2, MAP4, MAP7D3, MAPK1, MAPRE1, MAT2A, MAT2B, MATR3, MBLAC2, MCCC1, MCM2, MCM3, MCM4, MCM5, MCM6, MCM7, MCMBP, MCTS1, MDC1, MDH1, MDH2, MDN1, ME1, ME2, MED24, METAP2, METTL13, MFN2, MFSD1, MIA3, MIF, MKI67, MLEC, MMS19, MOGS, MON2, MOV10, MPDU1, MPI, MPRIP, MPST, MRE11, MRI1, MRPL14, MRPL37, MRPL39, MRPL44, MRPS27, MRPS34, MSH2, MSH3, MSH6, MSMO1, MSN, MT-CO2, MTA1, MTA2, MTCH1, MTCH2, MTDH, MTHFD1, MTHFD1L, MTHFD2, MTOR, MTR, MTREX, MYADM, MYBBP1A, MYCBP2, MYH10, MYH14, MYH9, MYL6, MYO1B, MYO1C, MYO6, NAA15, NAA25, NAA50, NAE1, NAMPT, NAP1L1, NAP1L4, NAPA, NARS1, NASP, NAT10, NAT14, NCAM1, NCAPD2, NCAPD3, NCAPG, NCAPG2, NCAPH, NCBP1, NCDN, NCEH1, NCKAP1, NCLN, NCSTN, NDC1, NDRG1, NDUFB1, NDUFB4, NDUFB8, NDUFS1, NDUFS2, NDUFV1, NEFM, NEK9, NELFB, NEMF, NEMP1, NHLRC2, NHP2, NIPBL, NIT2, NKRF, NLE1, NLN, NME1, NMRAL1, NMT1, NNT, NOB1, NOC2L, NOC3L, NOC4L, NOL10, NOL11, NOL6, NOL9, NOLC1, NONO, NOP14, NOP2, NOP56, NOP58, NOP9, NPC1, NPEPPS, NPM1, NRAS, NRDC, NSDHL, NSF, NSUN2, NT5C3A, NT5DC2, NTMT1, NUCLEOLIN, NUDC, NUDT5, NUFIP2, NUMA1, NUP107, NUP133, NUP153, NUP155, NUP160, NUP188, NUP205, NUP210, NUP214, NUP43, NUP50, NUP85, NUP88, NUP93, NUP98, NVL, NXF1, OAT, OCIAD1, OCRL, OGA, OGT, OLA1, OPA1, OSBP, OSBPL11, OSBPL8, OSGEP, OTUB1, OXA1L, OXSR1, P4HB, PA2G4, PABPC1, PABPC4, PABPN1, PAF1, PAFAH1B1, PAFAH1B2, PAFAH2, PAICS, PAK1IP1, PAK2, PANK4, PAPOLA, PAPSS1, PARK7, PARP1, PAXBP1, PBRM1, PBXIP1, PC, PCBP1, PCBP2, PCCA, PCK2, PCMT1, PCNA, PDCD11, PDCD4, PDCD6IP, PDE12, PDHA1, PDHB, PDIA3, PDIA4, PDIA6, PDLIM5, PDS5A, PDS5B, PEBP1, PELP1, PEPD, PES1, PEX3, PFAS, PFDN2, PFKL, PFKM, PFKP, PFN1, PGAM5, PGD, PGK1, PGM1, PGM2, PGM3, PGP, PGRMC1, PGRMC2, PHB1, PHB2, PHF3, PHF6, PHF8, PHGDH, PHIP, PI4K2A, PI4K2B, PI4KA, PIGM, PIGO, PIK3R4, PIP4P1, PITPNB, PITRM1, PKM, PKN2, PLAA, PLCG1, PLEC, PLOD2, PLP2, PLPP6, PLRG1, PLS3, PLSCR1, PMPCA, PMPCB, PNN, PNO1, PNP, PNPT1, POGZ, POLA1, POLD1, POLDIP2, POLDIP3, POLE, POLR1A, POLR1B, POLR1C, POLR2A, POLR2B, POLR3A, POLR3B, POLRMT, POM121, POP1, POR, PPA1, PPAT, PPIA, PPIB, PPID, PPIH, PPIL4, PPM1G, PPME1, PPP1CA, PPP1CC, PPP1R10, PPP1R12A, PPP2R1A, PPP2R5D, PPP4R1, PPP4R3A, PPP5C, PRAF2, PRDX1, PRDX2, PRDX3, PRDX4, PRDX6, PREP, PRIM2, PRKAR2A, PRKCI, PRKCSH, PRKDC, PRMT1, PRMT5, PRP4K, PRPF19, PRPF3, PRPF31, PRPF38B, PRPF4, PRPF40A, PRPF6, PRPF8, PRPSAP2, PRRC2A, PRRC2C, PSAT1, PSEN1, PSIP1, PSMA1, PSMA3, PSMA4, PSMA5, PSMA6, PSMB1, PSMB2, PSMB3, PSMB5, PSMB6, PSMB7, PSMC1, PSMC2, PSMC3, PSMC4, PSMC5, PSMC6, PSMD1, PSMD11, PSMD12, PSMD13, PSMD2, PSMD3, PSMD4, PSMD6, PSMD8, PSME3, PSME4, PSPC1, PTBP1, PTCD3, PTDSS1, PTGES3, PTGFRN, PTGR2, PTK7, PTPN1, PTPN11, PTPN23, PTRH2, PUF60, PUM1, PUM3, PUS1, PUS7, PVR, PWP2, PYCR2, PYCR3, PYGB, PYGL, QPRT, QRICH1, RAB10, RAB14, RAB3GAP1, RAB3GAP2, RAB5C, RAB7A, RABEP1, RABGGTB, RACK1, RAD21, RAD50, RADX, RAE1, RALY, RAN, RANBP1, RANBP2, RANBP3, RANGAP1, RAP1GDS1, RARS1, RBBP5, RBM10, RBM12, RBM14, RBM15, RBM19, RBM22, RBM25, RBM26, RBM27, RBM28, RBM33, RBM39, RCC1, RCC2, RCL1, RDH11, RDX, RECQL, REEP4, REEP5, RELCH, RER1, RETSAT, RFC1, RFC2, RFC3, RFC4, RFT1, RFX1, RHBDD1, RHBDD2, RHBDD3, RIF1, RMDN3, RNASEH2A, RNF20, RNF40, RNGTT, RNH1, RNPEP, RO60, ROCK1, ROCK2, RPA1, RPAP3, RPF2, RPL10A, RPL11, RPL12, RPL13, RPL14, RPL15, RPL18, RPL18A, RPL19, RPL21, RPL22, RPL23, RPL24, RPL27, RPL27A, RPL28, RPL29, RPL3, RPL30, RPL32, RPL34, RPL35A, RPL36, RPL37A, RPL38, RPL4, RPL5, RPL6, RPL7, RPL7A, RPL7L1, RPL8, RPL9, RPN1, RPN2, RPRD2, RPS11, RPS12, RPS13, RPS14, RPS15A, RPS16, RPS17, RPS18, RPS2, RPS20, RPS21, RPS23, RPS24, RPS25, RPS27, RPS28, RPS3, RPS3A, RPS4X, RPS5, RPS6, RPS7, RPS8, RPS9, RPSA, RPTOR, RRBP1, RRM1, RRP12, RRP1B, RSF1, RSL1D1, RTCA, RTCB, RTN3, RTN4, RTRAF, RUFY1, RUSF1, RUVBL1, RUVBL2, SACM1L, SAE1, SAFB, SAFB2, SAMHD1, SAMM50, SARNP, SART1, SART3, SBDS, SBNO1, SCAF4, SCAMP1, SCAMP2, SCAMP3, SCARB1, SCARB2, SCFD1, SCP2, SCRIB, SDAD1, SDHA, SDHB, SEC13, SEC16A, SEC22B, SEC23A, SEC23B, SEC23IP, SEC24A, SEC24B, SEC24C, SEC31A, SEC61A1, SEC61B, SEC62, SEC63, SEH1L, SERBP1, SERINC1, SERINC3, SERPINB6, SERPINH1, SETD3, SF1, SF3A1, SF3A3, SF3B1, SF3B2, SF3B3, SFPQ, SFT2D2, SFT2D3, SFXN1, SGPL1, SGPP1, SH3GLB1, SHMT2, SIN3A, SIRT1, SKIC2, SKIC3, SLC12A2, SLC12A9, SLC16A1, SLC19A1, SLC1A5, SLC25A1, SLC25A10, SLC25A11, SLC25A13, SLC25A20, SLC25A24, SLC25A3, SLC25A4, SLC25A5, SLC25A6, SLC27A2, SLC27A4, SLC29A1, SLC2A1, SLC30A1, SLC30A5, SLC35B2, SLC35E1, SLC35F2, SLC38A1, SLC38A2, SLC39A1, SLC3A2, SLC43A1, SLC44A1, SLC44A2, SLC4A7, SLC5A6, SLC6A15, SLC6A8, SLC75A1, SLC7A1, SLC7A2, SLC7A3, SLC7A5, SLIRP, SLK, SLMAP, SMARCA1, SMARCA4, SMARCA5, SMARCC1, SMARCC2, SMC1A, SMC2, SMC3, SMC4, SMC6, SMCHD1, SMIM11, SMU1, SNAP23, SND1, SNRNP200, SNRNP70, SNRPA1, SNRPD1, SNRPD2, SNRPD3, SNRPE, SNU13, SNW1, SNX2, SNX27, SNX5, SNX6, SOAT1, SON, SORD, SORT1, SPAG9, SPART, SPCS1, SPCS2, SPCS3, SPDL1, SPEN, SPPL2B, SPRYD7, SPTAN1, SPTBN1, SPTBN2, SQLE, SRCAP, SRM, SRP14, SRP54, SRP68, SRP72, SRPK1, SRPK2, SRPRA, SRPRB, SRRM1, SRRM2, SRRT, SRSF1, SRSF11, SRSF2, SRSF3, SRSF6, SRSF7, SRSF9, SSB, SSR4, SSRP1, STAG2, STAT1, STAU1, STEAP3, STIM1, STIP1, STK26, STOM, STOML2, STRAP, STRN, STT3A, STT3B, STUB1, STX10, STX12, STX7, STX8, STXBP3, SUCLA2, SUCLG2, SUGP2, SUMO1, SUMO2, SUN1, SUPT16H, SUPT5H, SUPT6H, SUPV3L1, SURF4, SYMPK, SYNCRIP, SYNGR2, TAGLN2, TALDO1, TAP1, TAPT1, TARBP1, TARS1, TARS2, TASOR, TBC1D15, TBC1D4, TBC1D9B, TBCA, TBCB, TBCD, TBCE, TBL2, TBL3, TCEA1, TCERG1, TCOF1, TCP1, TECR, TELO2, TEX10, TFAM, TFB1M, TFB2M, TFIP11, TFRC, THEM6, THOC2, THOC3, THOP1, THRAP3, THUMPD3, TIAL1, TIMELESS, TIPRL, TJP1, TJP2, TKT, TLCD1, TLE3, TLN1, TM2D2, TM9SF2, TM9SF3, TM9SF4, TMED1, TMED10, TMED2, TMEM161A, TMEM167A, TMEM168, TMEM18, TMEM181, TMEM184C, TMEM192, TMEM201, TMEM214, TMEM219, TMEM230, TMEM33, TMEM43, TMEM63A, TMEM97, TMPO, TMT1B, TMTC3, TMX1, TMX2, TMX3, TMX4, TNIK, TNPO1, TNPO3, TOMM20, TOMM34, TOMM40, TOMM70, TOP1, TOP2A, TOP2B, TOR1AIP1, TP53, TP53BP1, TP53BP2, TPI1, TPM3, TPP2, TPR, TPX2, TRA2A, TRA2B, TRAP1, TRAPPC3, TRIM25, TRIM28, TRIM33, TRIP12, TRMT10C, TRMT112, TRMT1L, TRMT6, TSFM, TSLIG3A, TSLIG3B, TSPAN13, TSPAN14, TSPAN3, TSPAN6, TSPAN9, TSPO, TSR1, TTC27, TTC38, TTK, TTLL12, TUBA1B, TUBA1C, TUBB, TUBB4B, TUBGCP2, TUFM, TUT7, TXLNA, TXN, TXNDC17, TXNDC5, TXNRD1, TYMS, TYSND1, U2AF2, U2SURP, UAP1, UBA1, UBA2, UBA6, UBAC2, UBAP2, UBAP2L, UBE2M, UBE2O, UBE3C, UBR4, UBR5, UBTF, UBXN7, UCHL1, UCHL3, UCHL5, UCK2, UFL1, UGDH, UGGT1, UGP2, UHRF1, UMPS, UNC45A, UPF1, UPF2, UQCR10, UQCRC1, UQCRC2, URB1, URB2, USO1, USP10, USP14, USP15, USP19, USP24, USP28, USP47, USP48, USP5, USP7, USP9X, UST, UTP14A, UTP15, UTP18, UTP20, UTP25, UTP4, UTP6, VAMP7, VARS1, VAT1, VBP1, VCL, VCP, VDAC1, VDAC2, VDAC3, VEZT, VIM, VIRMA, VKORC1L1, VMA21, VPS16, VPS35, VRK1, VTA1, WARS1, WASHC4, WBP11, WDHD1, WDR1, WDR12, WDR18, WDR3, WDR33, WDR36, WDR43, WDR44, WDR46, WDR48, WDR5, WDR6, WDR75, WDR77, WDR82, WFS1, WLS, WNK1, WRNIP1, XAB2, XPNPEP1, XPO1, XPO5, XPO7, XPOT, XRCC1, XRCC5, XRCC6, XRN1, XRN2, XXYLT1, YARS1, YBX1, YIPF5, YLPM1, YTHDC1, YTHDC2, YTHDF2, YWHAB, YWHAE, YWHAG, YWHAH, YWHAQ, YWHAZ, ZC3H11A, ZC3H14, ZC3H15, ZC3H7B, ZC3HAV1, ZDHHC13, ZDHHC14, ZDHHC17, ZDHHC20, ZFR, ZMPSTE24, ZMYM4, ZNF207, ZNF326, ZNF598, ZNF638, ZW10, ZYX

Column: 41587_2023_2030_MOESM3_ESM.xlsx-Supp_Data_1__D20_OHB_summary-Unnamed_78; 41587_2023_2030_MOESM3_ESM.xlsx-Supp_Data_1__D20_OHB_summary-Unnamed_127
Genes (862): AARS1, ABCC1, ABCC4, ABCD3, ABCE1, ABHD16A, ACAA1, ACACA, ACADVL, ACAT1, ACLY, ACO2, ACOT7, ACOT8, ACOX1, ACSL3, ACTG1, ACTN1, ACTN4, ACTR3, ADAM10, ADAR, ADGRG6, ADO, ADPGK, AFDN, AGPS, AHCY, AHNAK, AHNAK2, AKAP12, ALDH18A1, ALDH1A3, ALDOA, ALG1, ALG6, ANLN, ANPEP, ANTXR1, ANTXR2, ANXA1, ANXA11, ANXA4, ANXA5, ANXA7, AP1AR, AP2A2, AP2B1, APEH, APRT, ARCN1, ARL6IP6, ARPC1B, ARPC3, ASNS, ASPHD1, ATIC, ATL3, ATP1A1, ATP1B1, ATP2A2, ATP5F1A, ATP5F1B, ATP5MK, ATP6AP1, ATP6V0A1, ATP9B, AUP1, AZGP1, B4GALT1, B4GALT7, B4GAT1, BANF1, BCAP29, BCAP31, BLVRA, BMERB1, BZW1, BZW2, C18orf32, CAD, CALML5, CALR, CAND1, CANX, CAP1, CAPN1, CAPN2, CAPZB, CARS1, CASP14, CAT, CAV1, CAV2, CCAR1, CCAR2, CCN1, CCNYL1, CCT2, CCT3, CCT4, CCT5, CCT6A, CCT7, CCT8, CD151, CD44, CD47, CD59, CD63, CD70, CD81, CD9, CDC42, CDC42SE2, CDCP1, CDKAL1, CERS2, CERS6, CFL1, CKAP4, CKAP5, CKB, CLDN4, CLIC1, CLIP1, CLPTM1L, CLTC, CLUH, CMBL, CNDP2, CNOT1, COL18A1, COMT, COPA, COPB1, COPB2, COPG1, COPG2, COPS4, CORO1B, CORO1C, CPD, CPT1A, CRABP2, CS, CSE1L, CTDNEP1, CTNND1, CTPS1, CTSD, CTTN, CUL4B, CXADR, CYB5B, CYCS, CYSTM1, DAD1, DAGLB, DARS1, DCD, DDB1, DDOST, DDX1, DDX17, DDX21, DDX39B, DDX46, DDX5, DDX6, DECR2, DERL1, DHCR7, DHX15, DHX9, DIAPH1, DLAT, DLD, DNAJC1, DNAJC13, DNAJC5, DNM1L, DPP3, DPYSL2, DSP, DSTN, DTYMK, DYNC1H1, ECE1, ECH1, ECHS1, EEF1B2, EEF1D, EEF1G, EEF2, EFCAB14, EFTUD2, EGFR, EHD1, EHD4, EI24, EIF2A, EIF2S1, EIF3A, EIF3B, EIF3D, EIF3E, EIF3F, EIF3K, EIF3L, EIF4G1, EIF4G2, EIF5, EIF5B, EIF6, ELOC, ELOVL1, ELOVL5, EMD, EML4, ENDOD1, ENO1, EPB41L2, EPHA2, EPRS1, ERGIC1, ERGIC2, ERGIC3, ESYT1, ESYT2, ETF1, EZR, F11R, F2RL1, FARSB, FASN, FBL, FDPS, FHL2, FITM2, FLII, FLNA, FLNB, FLNC, FLOT1, FLOT2, FSCN1, FUBP1, FXR1, G6PD, GALNT1, GANAB, GAPDH, GART, GBF1, GCN1, GDI1, GDI2, GEMIN5, GFPT1, GHITM, GMPS, GNA11, GNA13, GNAI2, GNAS, GNE, GNPAT, GOLGA7, GOT1, GOT2, GPI, GPR180, GPRC5A, GPX8, GSTM3, GSTO1, GSTP1, GTF2F2, GTF2I, H1-0, H1-2, H1-5, H3-7, H4C1, HACD3, HADHA, HADHB, HARS1, HDLBP, HEATR1, HK1, HLA-A, HLA-C, HM13, HMOX2, HNRNPA2B1, HNRNPA3, HNRNPC, HNRNPD, HNRNPF, HNRNPH1, HNRNPH3, HNRNPK, HNRNPL, HNRNPM, HNRNPR, HNRNPU, HPRT1, HRAS, HSD17B10, HSD17B12, HSD17B4, HSDL1, HSP90AA1, HSP90AB1, HSP90B1, HSPA4, HSPA5, HSPA8, HSPA9, HSPB1, HSPD1, HSPE1, HSPH1, HUWE1, HYOU1, IARS1, IARS2, ICAM1, ICAM5, IDE, IDH3A, IFIT2, IGF2BP3, IGF2R, IKBIP, ILF2, ILF3, IMMT, IMPA1, IMPDH2, INF2, IPO4, IPO5, IPO7, IPO9, IQGAP1, ITGA2, ITGA3, ITGB1, ITGB5, ITM2C, ITPR3, JAGN1, JAM3, JUP, KARS1, KDELR1, KHSRP, KIAA0319L, KIAA2013, KIF1A, KIF5B, KPNA2, KPNB1, KRT18, KTN1, LAMP1, LAMP2, LAMTOR1, LAP3, LARP1, LARS1, LBR, LDHA, LDHB, LDLR, LGALS1, LMAN2, LMF2, LMNA, LMNB1, LNPEP, LPCAT3, LRPPRC, LRRC47, LRRC59, LSR, LTA4H, LUC7L2, M6PR, MACF1, MAGT1, MAP1B, MAP4, MATR3, MBOAT7, MCAM, MCCC1, MCM2, MCM3, MCM4, MCM5, MCM6, MCM7, MDH1, MDH2, MICAL2, MICB, MIF, MKI67, MLEC, MPDU1, MREG, MSH6, MSN, MTCH2, MTDH, MTHFD1, MTHFD1L, MTREX, MVP, MYADM, MYBBP1A, MYH10, MYH14, MYH9, MYL6, MYO1B, MYO1C, MYO6, MYOF, NAA15, NAP1L1, NARS1, NAT14, NCEH1, NCKAP1, NEMP1, NES, NIBAN2, NIT2, NMRAL1, NNT, NOC2L, NONO, NPC1, NPEPPS, NPM1, NRDC, NRP1, NSDHL, NSF, NSUN2, NTSR1, NUCLEOLIN, NUMA1, NUP155, NUP188, NUP205, NUP210, NUP93, NUP98, OAT, OGDH, OGT, OLA1, P4HB, PA2G4, PABPC1, PAFAH2, PAICS, PARK7, PARP1, PCBP1, PDCD11, PDCD6IP, PDE3B, PDIA3, PDIA4, PDIA6, PDS5A, PEBP1, PECR, PEPD, PERP, PFAS, PFKP, PFN1, PFN2, PGAM1, PGD, PGK1, PGM1, PHB1, PHGDH, PI4K2A, PIGO, PIGU, PIP4P2, PKM, PLEC, PLEKHG2, PLIN3, PLP2, PLS3, PLSCR1, PNP, POLR2A, POR, PPA1, PPIA, PPIB, PPM1G, PPP1CA, PPP1CB, PPP2R1A, PRAF2, PRDX1, PRDX3, PRDX5, PRDX6, PREP, PRKCSH, PRKDC, PRMT5, PRPF6, PRPF8, PRRC2C, PSAT1, PSEN1, PSEN2, PSMA1, PSMA3, PSMA4, PSMA6, PSMA7, PSMB2, PSMB5, PSMB6, PSMC2, PSMC3, PSMC5, PSMC6, PSMD1, PSMD11, PSMD13, PSMD2, PSME1, PTBP1, PTGR2, PTPN1, PTRH2, PTTG1IP, PVR, PXN, PYGB, RAB18, RAB35, RAB3GAP2, RAB7A, RACK1, RAD50, RAN, RANBP2, RANGAP1, RARS1, RBM14, RDH11, REEP5, RER1, RFT1, RFX1, RHBDD2, RHBDD3, RHOB, RHPN2, RIC8A, RNF149, RNF213, RNH1, RNPEP, RPL10, RPL10A, RPL11, RPL12, RPL13, RPL14, RPL15, RPL18, RPL18A, RPL19, RPL21, RPL22, RPL23, RPL24, RPL27, RPL27A, RPL28, RPL29, RPL3, RPL30, RPL34, RPL35A, RPL37A, RPL38, RPL4, RPL5, RPL6, RPL7, RPL7A, RPL8, RPL9, RPN1, RPS11, RPS12, RPS14, RPS15A, RPS16, RPS18, RPS2, RPS20, RPS21, RPS23, RPS25, RPS28, RPS3, RPS3A, RPS4X, RPS5, RPS6, RPS7, RPS8, RPS9, RPSA, RRAS, RRAS2, RRBP1, RRP12, RSL1D1, RTN4, RUSF1, RUVBL1, RUVBL2, S100A11, S100A4, S100A6, S100A8, SACM1L, SAFB, SAMD4B, SCAMP1, SCAMP2, SCAMP3, SCAMP4, SCARB1, SCARB2, SCP2, SCRIB, SDHA, SEC22B, SEC24C, SEC31A, SEC61B, SEC63, SERINC1, SERPINB6, SF3B1, SF3B2, SF3B3, SFPQ, SFT2D2, SFT2D3, SGPP1, SHMT2, SKIC3, SLC16A3, SLC1A5, SLC25A1, SLC25A11, SLC25A3, SLC25A5, SLC26A2, SLC29A1, SLC2A1, SLC30A1, SLC35B2, SLC35E1, SLC35F2, SLC35F6, SLC38A1, SLC38A2, SLC39A1, SLC3A2, SLC4A7, SLC5A6, SLC7A1, SLC7A5, SLCO4A1, SLIRP, SLK, SMARCA1, SMC1A, SMC2, SMC4, SMS, SNAP23, SND1, SNRNP200, SNRPD2, SNU13, SPAG9, SPATS2L, SPCS1, SPCS2, SPINT2, SPRED2, SPRY1, SPRY2, SPRY4, SPRYD7, SPTAN1, SPTBN1, SQOR, SQSTM1, SRD5A3, SRM, SRP68, SRRM2, SRRT, SRSF1, STAT1, STAT3, STEAP3, STIM1, STIP1, STOM, STT3A, STT3B, STX10, STX11, STX12, STX7, STX8, SUMO2, SUN1, SUPT16H, SUPT5H, SUPT6H, SURF4, SWAP70, SYNCRIP, SYNGR2, TAGLN2, TALDO1, TAP1, TAP2, TAPBP, TARS1, TBCD, TCOF1, TCP1, TECR, TFAM, TFRC, TGM3, THEM6, TIMM50, TKT, TLN1, TM4SF1, TM9SF2, TM9SF4, TMCO1, TMED1, TMED10, TMED2, TMEM106B, TMEM14C, TMEM214, TMEM222, TMEM230, TMEM33, TMEM41B, TMEM43, TMEM63A, TMEM97, TMPO, TMX1, TMX2, TMX3, TNFRSF10A, TNPO1, TNS3, TOMM70, TOP1, TOP2A, TP53BP1, TPI1, TPR, TRAPPC3, TRIM25, TRIM28, TSPAN14, TSPAN15, TUBB, TUFM, TXN, TXNRD1, TYSND1, U2AF2, UAP1, UBA1, UBA2, UBE2I, UBR4, UGDH, UGGT1, UNC45A, UPF1, USO1, USP14, USP5, VAMP4, VAMP5, VAMP7, VARS1, VAT1, VCL, VCP, VDAC1, VDAC2, VDAC3, VEZT, VIM, VKORC1, VKORC1L1, VMA21, VMP1, VPS35, WDR1, XPO1, XPO5, XRCC5, XRCC6, XRN2, XXYLT1, YARS1, YWHAB, YWHAE, YWHAG, YWHAH, YWHAQ, YWHAZ, ZC3HAV1, ZDHHC13, ZDHHC17, ZDHHC20, ZDHHC24, ZDHHC6, ZMPSTE24

Column: 41587_2023_2030_MOESM3_ESM.xlsx-Supp_Data_1__D20_OHB_summary-Unnamed_141; 41587_2023_2030_MOESM3_ESM.xlsx-Supp_Data_1__D20_OHB_summary-Unnamed_190
Genes (437): ABCE1, ACAA1, ACADVL, ACLY, ACOT7, ACOT8, ACOX1, ACSL5, ACTG1, ACTN1, ACTN4, ADAM10, ADSL, AHCY, AHNAK, ALDH18A1, ALDH9A1, ALDOA, ANXA1, ANXA3, ANXA5, ANXA6, ANXA7, AP1B1, AP2A1, AP2B1, ARCN1, ARHGEF2, ARL6IP6, ARPC1B, ARPC2, ATIC, ATL3, ATP5F1A, ATP5MK, AUP1, BCAP31, BST2, CAD, CAND1, CANX, CAP1, CAPG, CAPN2, CAPRIN1, CAPZB, CARS1, CAV1, CBR1, CCT2, CCT3, CCT4, CCT5, CCT6A, CCT7, CCT8, CD151, CD44, CD47, CD74, CD82, CFL1, CKAP4, CLIC1, CLTC, CNDP2, CNN3, COMT, COPA, COPB1, COPB2, CORO1B, CORO1C, COX5B, CPNE1, CPOX, CS, CSE1L, CTDNEP1, CYB5R3, DAD1, DARS1, DCD, DDB1, DDOST, DDX1, DDX17, DDX21, DDX39B, DDX5, DEK, DHX15, DHX9, DIAPH1, DLD, DNAJC1, DNM2, DPYSL2, DYNC1H1, EEF1D, EEF1G, EEF2, EFTUD2, EHD1, EIF2S1, EIF3A, EIF3B, EIF3E, EIF3F, EIF3I, EIF3L, EIF4G1, EIF4G2, EIF6, ELAVL1, ENO1, EPRS1, ERP29, ESYT1, EZR, F3, FARSB, FASN, FH, FLII, FLNA, FLNB, FLNC, FLOT1, FLOT2, FUBP1, G3BP1, G6PD, GANAB, GAPDH, GART, GDI2, GFPT1, GLO1, GMPS, GNA11, GNA13, GNG12, GOLGA7, GOT1, GOT2, GPI, GPX8, GSTP1, H1-0, H4C1, HADHA, HADHB, HK1, HLA-A, HLA-B, HLA-C, HNRNPA1, HNRNPA2B1, HNRNPA3, HNRNPC, HNRNPD, HNRNPH1, HNRNPH3, HNRNPK, HNRNPM, HNRNPR, HNRNPU, HRAS, HSD17B4, HSP90AA1, HSP90AB1, HSP90B1, HSPA4, HSPA5, HSPA8, HSPA9, HSPB1, HSPD1, HSPH1, HYOU1, IDH3A, IFIT3, ILF2, ILF3, IMPDH2, IQGAP1, ITGA3, ITGB4, KHSRP, KIF5B, KPNA2, KPNB1, KRT18, KTN1, LAMTOR1, LAP3, LARS1, LASP1, LBR, LDHA, LDHB, LGALS1, LMNA, LMNB1, LRPPRC, LRRC59, LSR, MACROH2A1, MAP4, MAT2B, MATR3, MDH1, MDH2, MIF, MLEC, MSN, MTDH, MTHFD1, MVP, MYADM, MYH9, MYL6, MYO1C, MYOF, NAMPT, NAT14, NCEH1, NIBAN2, NNT, NPM1, NSF, NUCLEOLIN, NUDT5, P4HB, PA2G4, PABPC1, PAICS, PARP1, PCBP1, PCNA, PDCD6IP, PDHB, PDIA3, PDIA4, PDIA6, PDLIM7, PEBP1, PFKP, PFN1, PGK1, PGM1, PHB1, PI4K2A, PKM, PLEC, PLIN3, PLS3, PNP, PPA1, PPIA, PPIB, PPM1G, PPME1, PPP2R1A, PRAF2, PRDX1, PRDX2, PRDX3, PRDX4, PRPF8, PRRC2C, PSMA3, PSMA4, PSMA6, PSMB5, PSMB6, PSMC2, PSMC5, PSMC6, PSMD1, PSMD11, PSMD2, PSMD3, PTBP1, PTPN1, PTRH2, PVR, RAC1, RACK1, RALY, RAN, RANGAP1, RARS1, RDH11, REEP4, REEP5, RHOC, RNH1, RPA1, RPL10, RPL11, RPL12, RPL13, RPL15, RPL18, RPL18A, RPL19, RPL24, RPL27A, RPL28, RPL3, RPL30, RPL34, RPL35A, RPL36, RPL38, RPL4, RPL5, RPL6, RPL7, RPL7A, RPL9, RPN1, RPS11, RPS15A, RPS16, RPS2, RPS20, RPS21, RPS25, RPS28, RPS3, RPS3A, RPS6, RPS8, RPS9, RPSA, RRAS, RRBP1, RTCB, RTN4, RUVBL1, RUVBL2, S100A6, SCAMP1, SCAMP2, SCAMP3, SCARB2, SCP2, SEC22B, SEC61B, SERINC1, SERPINB6, SERPINH1, SF3B3, SFPQ, SFXN1, SHMT2, SLC25A24, SLC25A3, SLC25A5, SLC35B2, SLC3A2, SLC43A3, SLC7A1, SMC2, SNAP23, SND1, SNRPD2, SPRY2, SPRYD7, SPTAN1, SPTBN1, SRRM2, STIP1, STOM, STT3A, STX7, SYNCRIP, SYNGR2, TAGLN2, TALDO1, TAP1, TARS1, TCP1, TFRC, TGM2, TKT, TLN1, TMEM230, TMEM63A, TMEM97, TMPO, TMX1, TMX2, TOMM34, TOP2A, TPI1, TPR, TRAPPC3, TRIM28, TSPAN14, TUBA1B, TUBB, TUFM, TXN, TXNDC5, UAP1, UBA1, UBA6, UCHL3, UGP2, UPF1, USO1, USP14, USP5, VAMP4, VAMP7, VARS1, VCL, VCP, VDAC1, VDAC2, VDAC3, VIM, WDR1, XRCC5, XRCC6, YWHAB, YWHAE, YWHAG, YWHAH, YWHAQ, YWHAZ, ZC3HAV1, ZDHHC20
